Paper: PMC6498470 (part 1 of 2)
Gene lists read by software from the paper's tables and supplementary files (Rummagene). Names were converted to human gene symbols, whatever the organism studied; row order is not kept.

Column: 13072_2019_275_MOESM9_ESM.xlsx-KRAB_17d_hyper_meC-Distribution_of_hypermethylated_probes_per_gene_17_days_after_KRAB_D3A_D3L_treatment
Caption: HCT116 cells were transfected with D3A-dCas**9**  Additional file 9: Table S3. Lists of hypermethylated CpG probes and hypermethylated gene promoters (>3 probes)
Genes (175): ACO1, ADGRG1, AKT3, AMIGO2, AMPD3, ANK2, APBA1, ARHGAP6, ARSJ, ATOH8, BCAS1, BCL7B, BMPER, BRD3OS, CA11, CAST, CASZ1, CC2D2B, CCDC78, CCDC85A, CCNY, CCNYL1, CD8A, CD9, CDC42EP3, CDK19, CFL1, CFL2, CHN1, CLASP2, CLIP2, COL6A1, CPEB4, CXXC5, CYP4B1, DAPK1, DGKH, DLG2, DLX5, DNAJC10, DUSP10, DUSP8, DYSF, EDEM3, ELMO2, ELOVL7, EPHB1, ERBB2, F2R, F5, FADS3, FAM91A1, FBXO6, FLT3, FRAS1, FZD3, GAREM1, GNG13, GPM6A, GPR63, GRIN2D, HEBP1, HMCN1, HPCA, ID1, IGFBP2, IL12B, ING4, INPP5B, INPP5F, KAZALD1, KCNK13, KCNK9, KIF13A, MAFA, MAP6D1, MAPK8IP2, MATN2, MCAM, MCCC1, MCF2L2, MCL1, MLF2, MMAA, MMP17, MMP28, MPP1, MPP2, MPPE1, MRC2, MTMR3, MXI1, NOG, NPY1R, NREP, NRSN1, NTF3, NYNRIN, OC90, ORC4, OVOL2, PAK1, PAX6, PBX1, PDE4D, PDZRN3, PHKA1, PIAS2, PITX1, PLEKHG1, POLG2, POU2F2, PPP1R3E, PRCC, PRMT8, PTPN13, RBMS1, REPIN1, RILPL1, RNF157, RPRML, RPS4X, SCN4B, SCN9A, SCOC, SEMA3A, SEMA5B, SERPINB5, SERTAD1, SETDB2, SHOX2, SIL1, SLC25A45, SLC27A2, SLC7A11, SMAD6, SMOX, SNUPN, SORBS2, SOWAHB, SPP1, SPSB2, SPTAN1, SRP54, ST6GALNAC2, STEAP3, STK39, SULF2, SYNGAP1, SYNPR, TBC1D1, TESPA1, TEX55, TFAP2A, THSD7A, TM9SF4, TMEM121, TMEM139, TMEM59L, TMEM9, TSC22D3, VGLL3, WNT16, WNT5B, WSCD2, ZBTB7B, ZBTB7C, ZFP41, ZNF140, ZNF19, ZNF423, ZNF488, ZNF517, ZNF521, ZNF608

Column: 13072_2019_275_MOESM9_ESM.xlsx-Ezh2_17d_hyper_meC-Distribution_of_hypermethylated_probes_per_gene_17_days_after_Ezh2_D3A_D3L_treatment
Caption: HCT116 cells were transfected with D3A-dCas**9**  Additional file 9: Table S3. Lists of hypermethylated CpG probes and hypermethylated gene promoters (>3 probes)
Genes (1794): A2M, A4GALT, AAK1, AARSD1, ABCA10, ABCA5, ABCB1, ABCC12, ABCG4, ABLIM1, ABLIM2, ABTB3, ACADSB, ACER3, ACHE, ACLY, ACO1, ACOT7, ACOX3, ACP3, ACSL5, ACSS2, ACVR1, ACY3, ADA, ADAM32, ADAMTS15, ADAMTS6, ADAMTS8, ADAMTS9, ADAMTSL1, ADAMTSL4, ADARB1, ADCY4, ADGRA3, ADGRB2, ADGRD1, ADGRF3, ADGRG1, ADGRL2, ADORA2B, ADRA1A, ADRA1B, ADRB3, AFF1, AGBL4, AGBL5, AGO3, AGPAT3, AGRN, AHSA1, AK8, AKAP12, AKAP13, AKAP6, AKT3, ALCAM, ALDH1A2, ALDH1A3, ALDH3A1, ALDH3B1, ALOX5, ALPL, AMIGO2, AMIGO3, AMOTL2, AMPD3, AMPH, AMZ1, ANGEL1, ANGPTL4, ANK2, ANKH, ANKRD11, ANKRD55, ANKS1B, ANO1, ANTXR2, AP1G1, AP3B1, AP3B2, APBA1, APBA2, APH1B, APLP1, APOOL, AQP6, ARHGAP10, ARHGAP20, ARHGAP22, ARHGAP24, ARHGAP31, ARHGAP36, ARHGAP39, ARHGAP4, ARHGAP6, ARHGDIA, ARHGEF10, ARHGEF19, ARID1B, ARID2, ARID4A, ARID5A, ARL5A, ARMH1, ARSA, ARSD, ARSJ, ASIC1, ASIC2, ASS1, ASTN2, ASXL2, ATG16L2, ATL1, ATN1, ATOH8, ATOSA, ATP12A, ATP1B1, ATP1B2, ATP6V0D2, ATP8A1, ATP8B1, ATP9A, ATXN10, AVPR2, B3GALT4, B3GAT1, B4GALNT3, BABAM2, BACE2, BAK1, BARX2, BASP1, BCAN, BCAP29, BCAP31, BCAS1, BCAS4, BCL11A, BCL2L13, BCL2L15, BCL7B, BCOR, BDH1, BDKRB2, BDNF, BEX5, BFSP1, BICRA, BID, BMP5, BMP6, BMP7, BMPER, BOLA1, BPNT1, BPNT2, BRD3OS, BRINP2, BRS3, BSCL2, C10orf90, C11orf52, C1QBP, C1orf159, C1orf216, C1orf54, C20orf203, C20orf204, C2CD4C, C3orf18, C3orf80, C4orf51, C6orf132, C6orf47, C8A, C8orf58, CA11, CA2, CA5B, CABIN1, CABP1, CACFD1, CACNA1E, CACNA1H, CACNA2D3, CACNB2, CACNG2, CACNG6, CALCB, CALCOCO1, CALCOCO2, CALHM2, CALN1, CAMK2D, CAMK4, CAMSAP1, CAPRIN2, CAPZB, CARHSP1, CASP14, CAST, CASZ1, CAT, CBX8, CCBE1, CCDC149, CCDC150, CCDC38, CCDC60, CCDC78, CCDC85A, CCL11, CCL2, CCM2L, CCNB1IP1, CCNG2, CCNI2, CCNYL1, CCR10, CCRL2, CCSAP, CD1B, CD5L, CD82, CD8A, CD9, CDC42EP3, CDCA7L, CDCP1, CDH17, CDH22, CDH4, CDHR2, CDK14, CDK15, CDK19, CDK3, CDK5RAP1, CDS2, CDX2, CEACAM4, CECR2, CELF5, CELSR2, CEMIP, CEMIP2, CEND1, CEP19, CERK, CES2, CES3, CES5A, CFAP144, CFAP251, CFAP299, CFAP45, CFAP61, CFAP73, CFL2, CGGBP1, CGNL1, CGRRF1, CHD3, CHGB, CHIC1, CHN1, CHRM1, CHRNA9, CHRNB2, CHRNE, CHST15, CHTF18, CIAO3, CIB2, CIMAP1B, CIMAP3, CIMIP1, CIZ1, CKAP5, CLASP2, CLCN3, CLEC1B, CLEC9A, CLGN, CLIC5, CLIP2, CLPSL2, CLSTN1, CLVS1, CMBL, CMIP, CMPK2, CMTM3, CNNM2, CNOT8, CNR1, CNR2, CNTNAP2, COBL, COCH, COL13A1, COL15A1, COL16A1, COL21A1, COL27A1, COL3A1, COL5A3, COL6A1, COL6A3, COL8A1, COL9A2, COLEC10, COPS6, CORO2A, CORO2B, COXFA4L2, CPE, CPEB4, CPLX2, CPN2, CPNE4, CPNE5, CPQ, CPXM2, CR2, CRB1, CRBN, CREB5, CREM, CRIM1, CRLF1, CSF1, CSGALNACT1, CSMD2, CSNK1G2, CSRNP1, CST2, CTIF, CTNND2, CTSV, CUEDC1, CUTA, CUX2, CXCL1, CXCL12, CXCR4, CXXC4, CXXC5, CYC1, CYP1B1, CYP26B1, CYP27B1, CYP2A13, CYP4B1, CYREN, CYRIB, DAAM2, DAB1, DAB2IP, DACT1, DAPK1, DAPK3, DBT, DCAF11, DCAF5, DCDC1, DCLK2, DCLRE1C, DDAH1, DDHD2, DDOST, DDR1, DDX10, DDX53, DDX60, DEFB126, DENND1B, DENND2C, DENND3, DGKA, DGKG, DGKH, DGKZ, DHRS1, DHRS13, DHX37, DIO2, DISC1, DISP2, DKK3, DLG2, DLGAP1, DLGAP2, DLGAP3, DLK2, DLL4, DLX5, DMD, DNAH7, DNAJB2, DNAJB5, DNAJB6, DNAJC10, DNASE1, DNMBP, DOC2A, DOCK2, DOK4, DOK7, DOP1B, DPAGT1, DPF3, DPYSL3, DRC8, DSE, DSP, DTX4, DUOXA1, DUSP10, DUSP4, DUSP8, DYRK4, DYSF, E2F7, EBAG9, EBF1, ECHDC2, ECHDC3, ECI1, ECT2L, EDEM3, EED, EEPD1, EFNA1, EFNB1, EFNB2, EFR3B, EGLN3, EGR2, EID1, EIF4EBP3, EIF4G1, EIF4G3, ELAVL4, ELF3, ELF5, ELFN1, ELL3, ELMO1, ELMO2, ELN, ELOA, ELOVL3, ELOVL7, EMD, EML2, EML3, EML5, EML6, EMP2, ENDOU, ENO2, ENPP3, EOGT, EOMES, EP400, EPB41, EPB41L4B, EPDR1, EPHA4, EPHB1, EPHB2, EPHB6, ERBB2, ERC2, ERFE, ERGIC1, ERI1, ERICH5, ERO1B, ERRFI1, ESRP1, ESYT3, ETV7, EVA1C, EXOC4, EXOC5, EXT2, EYS, F11R, F2R, F5, FAABTP, FADS3, FAM107A, FAM149A, FAM171B, FAM199X, FAM222A, FAM3C, FAM47E, FAM53B, FAM81A, FAM91A1, FANK1, FARP1, FBN3, FBRS, FBXL17, FBXL19, FBXO44, FBXO6, FCHO2, FCRL3, FERMT2, FEV, FGD4, FGF1, FGF11, FGF12, FGF18, FGF5, FGFRL1, FHAD1, FHL3, FIBIN, FJX1, FKBP5, FLT3, FLT3LG, FMOD, FMR1, FNDC3A, FNDC3B, FNIP1, FOXA1, FOXA2, FOXH1, FOXJ1, FOXK1, FRA10AC1, FRAS1, FRY, FSHB, FUT1, FXYD3, FYB2, FZD3, FZD5, FZD7, GAA, GABPB1, GABPB2, GABRA3, GABRA5, GABRE, GAD1, GADD45B, GALM, GALNT10, GALNT5, GALNT6, GALT, GAMT, GAN, GANAB, GAREM1, GAREM2, GARRE1, GAS7, GATA2, GATA6, GBA3, GBX1, GCA, GCNT1, GCNT2, GFI1, GFRA1, GFRAL, GHR, GLB1L2, GLCE, GLIS1, GLIS2, GLRA1, GLRA3, GMPR, GNA12, GNAL, GNAO1, GNAQ, GNG13, GNMT, GPATCH11, GPBP1, GPC4, GPD1L, GPM6B, GPR137, GPR141, GPR143, GPR146, GPR161, GPR183, GPR37, GPR37L1, GPR4, GPR55, GPR63, GPR88, GPRC5B, GRAMD1A, GRAMD1B, GRAMD4, GRB10, GRB7, GRHL2, GRHL3, GRIA2, GRIA4, GRIK4, GRIN2A, GRIN2C, GRIN2D, GRM8, GSDMD, GSG1L, GSN, GSS, GSTM4, GSTP1, GTF2A2, HADH, HAPLN1, HDAC10, HDAC4, HDAC7, HEBP1, HECW2, HERC6, HEYL, HHATL, HIBCH, HIP1R, HIPK1, HIVEP1, HLA-B, HLA-DMB, HLA-DRA, HLCS, HLX, HMCN1, HMGB1, HMGB4, HMGCLL1, HNRNPA1L2, HNRNPDL, HOMER3, HOOK1, HOXA3, HOXB7, HOXC4, HOXC9, HOXD11, HPCA, HPSE2, HRAS, HRH1, HRH3, HRK, HS3ST5, HSD11B1, HSD17B12, HSF1, HSPA4, HSPA6, HSPB8, HTR2A, ICA1L, ICOSLG, ID1, IFNGR1, IFT74, IFT81, IGDCC4, IGF1R, IGF2, IGFBP2, IGFBP5, IGFL4, IKBIP, IL11, IL12B, IL17RC, IL1RAP, IL1RAPL1, IL1RAPL2, IL20, IL20RA, IL31RA, IMPDH1, ING2, ING4, INKA2, INPP4B, INPP5F, INPP5J, INSRR, INTS1, IQCJ-SCHIP1, IQGAP1, IQGAP2, IQSEC1, ISG20L2, ISM1, ITGA7, ITGB3, ITLN2, ITPK1, ITPKB, ITPR2, ITPR3, ITPRID1, JAK1, JAK2, JAKMIP2, JAZF1, JDP2, JPH4, JPT1, JUNB, KALRN, KANSL3, KAT2B, KAZALD1, KAZN, KCNA3, KCNC3, KCND3, KCNIP1, KCNJ12, KCNJ5, KCNK10, KCNK13, KCNK7, KCNK9, KCNN2, KCNN3, KCNS3, KCTD12, KDM3A, KDM4B, KHK, KIAA0319, KIAA0319L, KIAA0753, KIAA1217, KIAA1671, KIF13A, KIF23, KIF25, KIF26A, KIF3A, KIF5A, KIF6, KIFC3, KIRREL3, KISS1R, KIZ, KLC1, KLF10, KLF4, KLF8, KLHDC3, KLHDC8B, KLHL13, KLHL2, KLHL20, KLHL21, KLHL28, KLHL30, KLHL35, KLHL5, KLHL7, KLK6, KLRK1, KMT2A, KMT5A, KPNA5, KREMEN2, KRT19, KRTAP19-8, KRTCAP2, KSR2, L1CAM, L3MBTL1, LAMP5, LAMTOR4, LAPTM4B, LCE1A, LCE1F, LCN8, LCTL, LDB1, LDB2, LDHD, LDLRAD1, LGALS3, LHFPL2, LHFPL3, LHFPL7, LHX9, LILRA2, LILRB1, LILRB2, LILRB4, LIMA1, LIMD1, LINGO1, LIPA, LITAF, LIX1, LMNA, LMNB2, LMNTD1, LMO4, LMTK3, LONRF3, LPA, LPP, LRATD2, LRIT2, LRMDA, LRP1, LRRC15, LRRC28, LRRC55, LRRC8B, LRRC8C, LRRK1, LRRTM3, LSAMP, LTBP1, LTBP4, LYNX1, LYPD6, LYPD6B, MACC1, MACROD1, MAD2L2, MAFA, MAGI2, MAK, MAML2, MAN2B1, MAP3K15, MAP3K5, MAP6D1, MAP9, MAPK11, MAPK12, MAPK8IP2, MAPRE3, MARK1, MASP1, MAST4, MAT1A, MATCAP2, MATN2, MATR3, MAZ, MBNL3, MBP, MBTPS1, MCAM, MCC, MCCC1, MCF2, MCF2L, MCF2L2, MCL1, MDGA1, MEAK7, MECOM, MED12L, MED26, MEF2C, MEIS2, MEMO1, MET, METTL16, METTL21A, METTL9, MEX3A, MEX3C, MFAP3, MFHAS1, MFSD6, MFSD8, MGLL, MIB2, MICA, MICAL2, MISP, MITF, MLF2, MMAA, MMP11, MMP17, MMP25, MMP28, MMP7, MNAT1, MOK, MORF4L2, MOV10, MOV10L1, MPDU1, MPHOSPH8, MPP1, MPP2, MPP3, MPPE1, MPZL1, MPZL2, MRC2, MRNIP, MROH6, MRPL28, MRPL41, MRPL44, MRPL58, MS4A15, MSTO1, MT1F, MTHFD1L, MTHFR, MTMR3, MTO1, MTSS1, MTUS2, MUC1, MUC16, MUC3A, MUSK, MVB12B, MXI1, MYADM, MYBPC2, MYLIP, MYO18A, MYO18B, MYO1E, MYO5B, MYO7B, MYT1L, NAB1, NAE1, NAIP, NAP1L1, NAV2, NBEA, NCBP3, NCEH1, NCK2, NCMAP, NCOA1, NCOR2, NDRG4, NDST3, NDUFA13, NDUFS2, NECAB3, NEDD4, NEFL, NEIL1, NELL2, NEO1, NEUROD4, NEXMIF, NF1, NFASC, NFATC2, NFIA, NIPAL1, NIPAL2, NKAIN1, NKAIN2, NKAIN3, NKPD1, NKX2-1, NKX3-2, NLRC5, NLRX1, NME4, NMUR1, NOG, NOL4L, NONO, NOSTRIN, NOX4, NPAS3, NPAS4, NPDC1, NPEPPS, NPNT, NPTXR, NPY1R, NR3C1, NR3C2, NR6A1, NREP, NRG1, NRG4, NRP1, NRSN2, NRTN, NRXN3, NSD1, NSMCE2, NTF3, NTF4, NTN4, NTRK1, NTRK3, NUAK1, NUB1, NUDT17, NUMBL, NUSAP1, NXNL2, NYNRIN, OBP2B, OC90, OCA2, OCIAD2, OCLN, OLFM1, OLFM4, OLFML2B, OMA1, OPRK1, OPTN, OR11G2, OR1J2, OR4C3, OR4S1, OR51A7, OR51E2, OR52I2, OR6C3, OR6C4, ORC4, OSBP2, OSGIN1, OSTM1, OTOR, OTX1, OVOL1, OVOL2, P2RX7, P2RY1, P2RY2, P2RY6, P3H2, PACS2, PACSIN2, PAFAH2, PAK1, PAK3, PAK5, PAK6, PALLD, PAPPA, PAPSS2, PAQR5, PAQR8, PARD3, PARD3B, PARP9, PARVA, PATJ, PAX6, PAXBP1, PBK, PBX1, PBX3, PC, PCDH1, PCDHAC2, PCK2, PCNX1, PCOLCE, PCSK1, PCSK2, PDE3B, PDE4B, PDE4D, PDE9A, PDGFRA, PDGFRL, PDHX, PDIA6, PDIK1L, PDLIM1, PDLIM2, PDYN, PDZRN3, PELO, PES1, PEX11G, PEX5L, PFAS, PFKFB3, PFKFB4, PFKM, PGBD5, PHACTR1, PHACTR2, PHACTR3, PHETA1, PHF1, PHF21A, PHGDH, PHKA1, PHKG1, PHLDB1, PHLDB3, PHOSPHO1, PHTF1, PIAS2, PIDD1, PIEZO2, PIK3AP1, PIK3R2, PIP4P2, PITPNC1, PITPNM1, PITX1, PITX2, PKD2, PKIB, PKIG, PKN3, PKP4, PLA2G4C, PLAC1, PLAC9, PLAU, PLCB3, PLCD1, PLCE1, PLCL2, PLEKHB1, PLEKHD1, PLEKHG1, PLEKHG2, PLEKHG5, PLEKHG6, PLIN3, PLPP2, PLRG1, PLSCR1, PLSCR5, PLTP, PLXDC1, PLXNA2, PLXNA4, PLXNC1, PMEPA1, PNLIPRP2, PNP, PODNL1, PODXL, POLG2, POLQ, POLR3A, POLR3G, POM121C, POMK, POPDC3, POU2AF1, POU2F2, POU2F3, POU6F2, PPDPF, PPIF, PPIL4, PPM1F, PPM1K, PPP1R13L, PPP1R14C, PPP1R37, PPP1R3E, PPP2R2B, PPP2R3A, PRCC, PRDM1, PRDM16, PRDM2, PRDX4, PRIMA1, PRKAB1, PRKAR1A, PRKCA, PRKCB, PRKCE, PRKCH, PRKG1, PRKG2, PRMT1, PRMT3, PRMT8, PROC, PROP1, PRPS2, PRR13, PRRG4, PRRT4, PRSS22, PRSS23, PRSS35, PSD2, PSD3, PSMB9, PSMG4, PSORS1C1, PSPH, PTCH1, PTGER4, PTGS1, PTH2R, PTHLH, PTK2B, PTP4A3, PTPN13, PTPRE, PTPRJ, PTPRN, PUS10, PYGO1, PYGO2, PYM1, QDPR, RAB11A, RAB23, RAB26, RAB37, RAB3C, RAB6B, RAC3, RAD51B, RAD51D, RAD9A, RALB, RALGPS1, RAMP1, RANBP10, RANBP17, RAP1GAP, RAPGEF1, RAPGEFL1, RARB, RASA2, RASGEF1A, RASSF2, RASSF3, RBBP8NL, RBCK1, RBFOX2, RBFOX3, RBM39, RBM47, RBMS1, RBP7, RCOR3, REEP1, REEP4, RELN, RELT, REPIN1, RERE, REST, RET, REXO2, REXO4, RFPL2, RFX2, RFX5, RGL1, RGMB, RGR, RGS19, RGS8, RHBDL3, RHOC, RHOG, RHOU, RHOV, RICTOR, RILPL1, RIMKLB, RIPK1, RIPOR1, RMND5B, RND2, RNF103, RNF112, RNF123, RNF13, RNF144B, RNF152, RNF157, RNF166, RNF182, RNF212B, RNF24, ROPN1L, ROR1, RPA3, RPH3AL, RPP25L, RPRM, RPRML, RPS27L, RPS4X, RPS9, RRAGD, RSL1D1, RSPO3, RTCB, RTEL1, RTN1, RUBCN, RUFY4, RUNX1T1, RUNX2, S100A10, SACK1A, SAMD11, SAMD14, SANBR, SAPCD2, SAR1B, SATB1, SCAF8, SCARA5, SCG2, SCG3, SCGB2A1, SCML2, SCN1B, SCN4B, SCN7A, SCN9A, SCNN1A, SCOC, SCRN1, SDHB, SDK1, SDR16C5, SEC31B, SECISBP2L, SEL1L3, SELL, SEMA3A, SEMA3D, SEMA4B, SEMA4G, SEMA5B, SEMA6B, SERINC2, SERPINA1, SERPINA7, SERPINB5, SERTAD1, SERTAD2, SETDB2, SFMBT1, SFT2D2, SGK1, SH2D4A, SH2D5, SH3BGR, SH3BP5, SHANK1, SHC1, SHISA7, SHISA8, SHOX2, SHROOM1, SHTN1, SIAH1, SIDT1, SIDT2, SIGLEC5, SIGLEC6, SIL1, SIN3A, SIN3B, SIPA1, SIPA1L3, SIX2, SKIDA1, SLAIN1, SLC12A1, SLC14A1, SLC16A14, SLC16A7, SLC16A9, SLC1A2, SLC1A6, SLC20A2, SLC22A10, SLC22A23, SLC22A24, SLC24A1, SLC24A4, SLC25A33, SLC25A35, SLC25A43, SLC25A45, SLC26A5, SLC27A2, SLC28A3, SLC2A6, SLC30A4-AS1, SLC35B4, SLC35D1, SLC37A1, SLC37A2, SLC38A10, SLC38A9, SLC39A8, SLC43A1, SLC4A11, SLC4A2, SLC4A4, SLC4A5, SLC4A8, SLC52A3, SLC5A5, SLC5A7, SLC60A1, SLC61A1, SLC6A6, SLC7A11, SLC7A2, SLC9A2, SLC9A9, SLCO2B1, SLCO3A1, SLFN5, SLMAP, SMAD6, SMAP2, SMARCA2, SMARCD3, SMIM13, SMIM3, SMIM5, SMOX, SMPD2, SMPD3, SMPDL3B, SMS, SMTNL2, SNAI2, SNAP47, SNTB1, SNUPN, SOBP, SOD2, SORCS2, SORD, SORL1, SOS1, SOWAHB, SOWAHD, SOX2, SOX6, SP1, SP6, SP7, SPACA1, SPAG17, SPATA9, SPDYA, SPEF2, SPG21, SPHK1, SPINDOC, SPINK14, SPINT2, SPOCD1, SPOCK3, SPOUT1, SPP1, SPR, SPSB2, SPTAN1, SPTB, SPTSSB, SRCIN1, SRP54, SRRM3, SRSF11, SRSF6, SSPN, ST3GAL1, ST3GAL2, ST6GALNAC2, STAG2, STARD8, STARD9, STAU2, STBD1, STEAP3, STK32B, STK38L, STK39, STON1-GTF2A1L, STON2, STRADA, STRC, SULF2, SULT2B1, SULT6B1, SUSD1, SV2B, SVOP, SYBU, SYNDIG1, SYNGAP1, SYNGR3, SYNJ2, SYNPR, SYT14, SYT17, SYT7, SYTL2, SYTL4, TACC2, TAF10, TAF6L, TAFA2, TAGAP, TARS3, TBC1D1, TBC1D5, TBC1D8, TBCD, TCF7L1, TCF7L2, TECPR2, TENM2, TENM4, TENT5A, TERF2IP, TESK1, TESK2, TESPA1, TET1, TET2, TEX2, TEX55, TEX9, TFAP2A, TFAP4, TFEB, TGFB3, TGFBR1, TGIF1, THBS1, THRA, THSD7A, THYN1, TIAM2, TIMCC, TIMD4, TJP3, TLCD4, TLE1, TLE2, TLL2, TLN2, TLR3, TM9SF4, TMC6, TMCC2, TMCO4, TMCO5A, TMEM100, TMEM108, TMEM114, TMEM121, TMEM132A, TMEM132B, TMEM139, TMEM143, TMEM164, TMEM184B, TMEM192, TMEM256, TMEM40, TMEM52, TMEM59L, TMEM62, TMEM9, TMEM91, TMEM92, TMEM98, TMPO, TMPRSS2, TMTC1, TNC, TNFAIP8, TNFRSF19, TNFRSF6B, TNFSF11, TNK2, TNR, TNS3, TOGARAM1, TOGARAM2, TOM1L1, TOP2B, TPCN2, TPD52L1, TPI1, TPM1, TPM2, TRABD, TRAF5, TRANK1, TRAP1, TRAPPC14, TRIM2, TRIM28, TRIM3, TRIM41, TRIM44, TRIM62, TRIM65, TRIM8, TRIOBP, TRPM6, TRPM7, TRRAP, TRUB2, TSC2, TSC22D3, TSHR, TSHZ1, TSKU, TSPAN12, TSPAN17, TSPAN33, TSPAN8, TSPY3, TSR1, TTBK2, TTC29, TTC7A, TTC7B, TTC9C, TTLL7, TUBG1, TVP23C-CDRT4, TXNL4A, TXNRD1, TZMP1, UBE2J1, UBE2Q1, UBTF, UMOD, UNC45A, UNC5B, UPF3A, UPK2, UPK3A, UPP1, UROD, USP13, USP21, USP39, USP43, USP47, UST, UTP20, VAV3, VEGFA, VEPH1, VGLL3, VGLL4, VKORC1, VMA22, VPS13A, VPS13B, VPS13D, VPS18, VPS26A, VPS4B, VPS54, VSIG10, VSTM2A, VSTM2L, VTCN1, VTN, VWA1, VWA3A, VWA7, VWDE, WDFY3, WDR26, WDR35, WDR59, WDSUB1, WFDC10A, WIPF2, WIPF3, WIPI1, WNK2, WNT1, WNT10A, WNT16, WNT5B, WNT6, WNT7A, WSCD1, WSCD2, XKR6, XPO1, YIF1A, YWHAG, ZBBX, ZBTB12, ZBTB14, ZBTB16, ZBTB20, ZBTB24, ZBTB25, ZBTB38, ZBTB46, ZBTB7B, ZBTB7C, ZC3H12D, ZC3HAV1, ZC3HAV1L, ZC4H2, ZCCHC24, ZER1, ZFC3H1, ZFHX3, ZFP41, ZFTRAF1, ZHX2, ZMAT1, ZMAT3, ZMYND10, ZMYND15, ZMYND8, ZNF136, ZNF140, ZNF148, ZNF19, ZNF217, ZNF221, ZNF276, ZNF33A, ZNF395, ZNF423, ZNF444, ZNF446, ZNF474, ZNF488, ZNF512B, ZNF517, ZNF521, ZNF532, ZNF575, ZNF608, ZNF664, ZNF697, ZNF711, ZNF81, ZNRF1, ZP1, ZPLD1, ZSCAN2
